Source: Rummagene, which extracts columns of genes from supplementary tables. Genes are given as human symbols even where the study used another organism, and not in the table's order.

Genes (28): BCL2, CASP3, CYP2C19, CYP2C9, F3, FUT4, GSTM1, HIF1A, IL6, KDR, MAPK1, MET, MGLL, MMP13, MMP2, MMP3, MMP7, MMP9, NFE2L2, NOS2, NOS3, PLAU, PPARG, PTGS1, PTGS2, TERT, VCAM1, VEGFA
Column: DataSheet1.docx-2-Gene
Caption: Click here for additional data file

Paper: PMC9315220
